Paper: PMC2868096
Source: Rummagene, which extracts columns of genes from supplementary tables. Genes are given as human symbols even where the study used another organism, and not in the table's order.

Column: v1.xml-Table_1-SLAM_family
Genes (9): CD244, CD48, CD84, LY9, SLAMF1, SLAMF6, SLAMF7, SLAMF8, SLAMF9

Column: v1.xml-Table_1-Synonym
Genes (7): CD244, CD48, CD84, LY9, SLAMF7, SLAMF8, SLAMF9

Column: v1.xml-Table_1-Ligands
Genes (6): CD48, CD84, LY9, SLAMF6, SLAMF7, SLAMF8
